Source: Rummagene, which extracts columns of genes from supplementary tables. Genes are given as human symbols even where the study used another organism, and not in the table's order.

Genes (5): BDNF, CACNA1H, GFAP, NGFR, TRPV1
Column: 13287_2024_3758_MOESM9_ESM.docx-0-Protein

Paper: PMC11103960
